Paper: PMC10029202
Gene lists read by software from the paper's tables and supplementary files (Rummagene). Names were converted to human gene symbols, whatever the organism studied; row order is not kept.

Column: 12864_2023_9208_MOESM1_ESM.xlsx-Table_2-Unnamed_5
Caption: Additional file 1: Supplemental Figure 1. Zoom plot showing associations between FROH and a) C-reactive protein and b) thyroid hormone. Red line indicates the significance threshold of P = 3.1 x 10-9
Genes (53): ACMSD ACSL6 AGBL2 C20orf173 CCNT2 CELF1 CEP250 CSF2 CXCR4 FNBP4 FNIP1 FOLH1 H2BC17 HINT1 IL3 IRF1 LCT LYRM7 MAP3K19 MTCH2 NKAPL NUP160 OR2B6 OR4A47 OR4C45 OR4S1 P4HA2 PDLIM4 PGBD1 PHF20 PSMC3 PTPRJ R3HDM1 RAB3GAP1 RAPGEF6 RAPSN RBM39 SCAND3 SLC22A4 SLC22A5 SLC39A13 SPI1 TMEM163 UBXN4 ZKSCAN3 ZKSCAN4 ZNF165 ZNF311 ZRANB3 ZSCAN12 ZSCAN23 ZSCAN31 ZSCAN9
